Paper: PMC7593920
Gene lists read by software from the paper's tables and supplementary files (Rummagene). Names were converted to human gene symbols, whatever the organism studied; row order is not kept.

Column: brainsci-10-00760.nxml--Symbol
Caption: whilst injury differentially regulated the major categories of the HMGB1 activation intracellular canonical pathways, **Table 1**  HMGB1 signaling pathway is upregulated at 2 h post injury. List of the differentially expressed genes in the HMGB1 canonical pathway. (Overlap p < 0.01, Z score 2.53, N: 4–5 per condition)CCL2CLCF1IL1R1JUNMAPK12NGFRPIK3C2GRAC2RAC3RALBRASD2RHOCRHOHRRASSERPINE1TGFB1TNFRSF11BTNFRSF1A
Genes (18): RAC3 MAPK12 TGFB1 CLCF1 RHOH NGFR SERPINE1 JUN RAC2 TNFRSF11B RASD2 RALB TNFRSF1A CCL2 RHOC PIK3C2G IL1R1 RRAS
